Source: Rummagene, which extracts columns of genes from supplementary tables. Genes are given as human symbols even where the study used another organism, and not in the table's order.

Genes (7): HLA-C, HLA-DRB3, HLA-DRB1, HLA-DRB4, HLA-DRB5, HLA-DQB1, HLA-B
Column: turkjmedsci-50-1231.nxml--Unnamed_0
Caption: Frequency of HLA class 1 and class 2 antigens in study groupsHLA-A**HLA-BHLA-CHLA-DQBHLA-DRB1HLA-DRB2HLA-DRB3HLA-DRB4HLA-DRB5

Paper: PMC7491287
